Paper: PMC12237918
Gene lists read by software from the paper's tables and supplementary files (Rummagene). Names were converted to human gene symbols, whatever the organism studied; row order is not kept.

Column: Table1.XLS-GSE248284-Unnamed_6
Genes (150): ACRBP, ADGRG1, AIF1, AKAP12, AQP3, ARMH1, BCL11A, CACNG6, CARS1, CAVIN2, CCDC50, CCL4, CCL5, CCR7, CD14, CD27, CD68, CD69, CD74, CD79A, CD79B, CD8A, CD8B, CDKN1C, CFD, CLC, CLIC3, CLU, CMTM5, COTL1, CSF2RB, CST3, CST7, CTSS, CTSW, CYB561A3, DUSP6, EEF1B2, FAM110A, FCER1A, FCER1G, FCGR3A, FCN1, FGFBP2, FOS, FTL, GATA2, GNG11, GNLY, GP9, GPX1, GRN, GZMA, GZMB, GZMH, H2AC6, HDC, HLA-DPA1, HLA-DPB1, HLA-DQA1, HLA-DQA2, HLA-DQB1, HLA-DRA, HLA-DRB1, HMOX1, HOPX, HSP90AB1, IFITM3, IL3RA, IL7R, IRF7, IRF8, ITM2A, ITM2C, JCHAIN, KLRD1, KLRF1, LDHB, LEF1, LILRA4, LRRN3, LST1, LTB, LYZ, MAF, MAL, MAPKAPK2, MMP25, MNDA, MPIG6B, MPP1, MS4A1, MS4A3, MS4A6A, MS4A7, MZB1, NCOR2, NELL2, NKG7, NOSIP, NPM1, NRGN, NUCB2, OSM, OXNAD1, PF4, PIK3IP1, PIM1, PLAC8, PLD4, PPBP, PPP1R14B, PRF1, PSAP, PTCRA, RFLNB, RGS18, RHOB, RPL32, RPL5, RPS12, RPS25, RPS5, RPSA, RUNX1, S100A12, S100A8, S100A9, SARAF, SAT1, SERPINA1, SERPINF1, SLC45A3, SOCS2, SPARC, SPI1, SPIB, SPON2, TCF4, TCF7, TCL1A, TMEM40, TSC22D1, TUBA4A, TUBB1, TYMP, TYROBP, UGCG, VCAN, VPREB3

Column: Table1.XLS-GSE245561-Unnamed_6
Genes (154): ACSL1, ACTA2, ACTB, ACTG1, AIF1, ANO2, APOC1, APOE, AREG, ARL15, BASP1, BGN, C11orf96, C1QA, C1QB, C1QC, CALD1, CCDC102B, CCDC85B, CCL4, CCL5, CD247, CD52, CD69, CD7, CD74, CEMIP2, CLDN5, CNOT6L, COL18A1, COL1A1, COL1A2, COL3A1, COL4A1, COL6A2, COXFA4L2, CPE, CRYBG1, CST3, CTSB, CTSD, CTSL, CTSW, CTSZ, CXCL2, CXCL3, CXCL8, DLC1, DOCK4, DOCK9, DUSP2, EBF1, EGFL7, FCER1A, FCER1G, FCN1, FKBP1A, FLT1, FN1, FRMD4A, FTH1, FTL, FYN, GAPDH, GNG11, GPNMB, GRB10, HLA-DPA1, HLA-DPB1, HLA-DQA1, HLA-DQA2, HLA-DQB1, HLA-DRA, HLA-DRB1, HLA-DRB5, HMOX1, HSPG2, IBSP, ID3, IER3, IFI27, IFI30, IGFBP7, IL1B, IL32, INSR, KCNMA1, LDB2, LGALS3, LUM, LYZ, MAP2K1, MARCKSL1, MECOM, MGP, MMP9, MYL12B, MYL9, NAMPT, NCOR2, NHERF2, NKG7, NLRP3, NPC2, NRG3, PDE4D, PDLIM3, PITPNC1, PLCB1, PLEKHG1, PLVAP, POSTN, PRKG1, PTPRB, PTPRC, PTPRG, PTPRM, RAMP2, RBM47, RGCC, RGS5, S100A4, S100A8, S100A9, SAMSN1, SDCBP, SELENOP, SIPA1L1, SKAP1, SLC16A10, SNX3, SOX5, SPARC, SPP1, STMN1, SULF1, TAGLN, TCF4, THBS1, THY1, TIMP1, TM4SF1, TMSB10, TPM1, TPM2, TXNIP, TYROBP, UBASH3B, VCAN, VIM, VWF, WWTR1, ZFP36L2, ZNF331
